Gene lists read by software from the paper's tables and supplementary files (Rummagene). Names were converted to human gene symbols, whatever the organism studied; row order is not kept.

Genes (27): ACVR1, BAG2, BMPR1B, CAV1, CCL11, CDK14, CEP170, COL5A1, COL5A2, COL6A1, CSPG4, HAS1, IL11, INHBA, MED1, MET, NME4, NR4A3, OAS1, PLAU, POPDC3, PTGS2, PTK2, SERPINH1, SLC12A6, VAV2, VEGFC
Column: cancers-16-02233.nxml-Table_2-UP_Regulated_Genes

Genes (40): AGGF1, AQP1, CD36, CGN, CLDN4, EMILIN3, ERMP1, HDAC5, HPSE, IL18, KCNJ8, LLGL2, MAPK3, MAPKAPK3, MEOX2, MYO5C, NRXN1, OCLN, PPL, PRELP, PROM1, PYCARD, RAF1, RNH1, RPS27A, SERINC5, SKP1, SPINK5, SV2B, TFDP1, TGFBR2, TJP3, TNN, TPSB2, TPSD1, UTS2, VAMP8, VSIG4, VWA1, VWA2
Column: cancers-16-02233.nxml-Table_2-Unnamed_3

Paper: PMC11202054
